Paper: PMC3671518
Source: Rummagene, which extracts columns of genes from supplementary tables. Genes are given as human symbols even where the study used another organism, and not in the table's order.

Column: 269191.f7.xls-Sheet1-Unnamed_1
Caption: Click here for additional data file
Genes (10): ACACA, CDK7, GNAT2, MCM10, NDC80, PLK4, SMC5, SNX24, TIGD1, XIAP
